Paper: PMC11721856
Gene lists read by software from the paper's tables and supplementary files (Rummagene). Names were converted to human gene symbols, whatever the organism studied; row order is not kept.

Column: IENZ_39_2288810.nxml--Gene
Genes (6): BAX, CDKN1A, GAPDH, MDM2, MDM4, TP53
